Paper: PMC7692499 (part 6 of 14)
Gene lists read by software from the paper's tables and supplementary files (Rummagene). Names were converted to human gene symbols, whatever the organism studied; row order is not kept.

Column: 41598_2020_77777_MOESM1_ESM.xlsx-Supplementary_Table_3-Unnamed_359
Caption: The 20**1**  Supplementary tables
Genes (48): POLR1D, WASF2, SMC4, VASP, HS3ST1, ABI1, CCNB2, RAD54L, CDKAL1, PSMB2, HKDC1, E2F7, EPB41, DBT, RABEP1, NUMA1, RIPK2, EVI5, MRTO4, TUBGCP2, AKT2, YWHAB, MOV10, ATP6V1E1, KCNIP2, AAAS, XRCC2, TMEM97, GCNT2, DLG4, BMP2, PPP1R8, DOCK9, ELOA, GABBR1, CYBB, TP53, GOT1, TYRO3, UBE2I, DST, CDCA2, CCR1, FGF13, STAM, CYCS, ARHGDIG, TYMS

Column: 41598_2020_77777_MOESM1_ESM.xlsx-Supplementary_Table_3-Unnamed_360
Caption: The 20**1**  Supplementary tables
Genes (58): TUBGCP2, ATP6V1E1, SPRY4, EPB41, NFYC, FOXM1, NOTCH2, DTL, CYCS, BCL10, NCSTN, PTTG1, ATRX, KCNIP2, SLC25A28, HK2, AAAS, NDUFB8, XRCC2, ATP6V0A1, BMP2, POSTN, SRXN1, B4GALT2, NUMA1, VASP, PEF1, DLG5, CCR1, NLGN2, RER1, CENPA, MDH1, BCL2L2, IGFBP2, TGFB1, KIF3C, RBL1, MRTO4, BUB3, DOP1A, AKR1A1, PSMB2, CAPZB, SMC4, HDAC1, KCNN1, FGF13, TMEM97, RABEP1, F2RL1, SHC3, GABBR1, CDKAL1, DOCK9, PCLAF, SMOC1, POLQ

Column: 41598_2020_77777_MOESM1_ESM.xlsx-Supplementary_Table_3-Unnamed_361
Caption: The 20**1**  Supplementary tables
Genes (53): GUCY1A1, IDI1, DOCK9, SF3A3, LCAT, DBT, B4GALT2, VASP, SERTAD3, IGFBP2, TYMS, UBE2I, GOT1, PCNA, HDAC1, TGFB1, ABI1, HDAC5, ABCD3, TYRO3, PSMB2, ATP6V1E1, TMEM97, AKR1A1, DLG4, RICTOR, CAPZB, ATP6V1H, WDR37, MOV10, FGF13, BUB3, CHEK1, BCL10, TUBGCP2, DLG5, CDCA2, RBP1, HMMR, L1CAM, DTNB, NDUFB8, E2F7, NCSTN, SLC25A28, RAD54L, BCL2L2, HKDC1, SPRY4, TLE3, NUMA1, PEF1, NLGN2

Column: 41598_2020_77777_MOESM1_ESM.xlsx-Supplementary_Table_3-Unnamed_362
Caption: The 20**1**  Supplementary tables
Genes (33): TYRO3, COL3A1, AURKA, DST, MRTO4, SRXN1, ID4, DBT, BUB3, VASP, TUBGCP2, PTPN6, BCL2L2, POLQ, GABBR1, BCL10, HMMR, FGF13, GNAI3, MAPK8IP2, ELOA, B4GALT2, NUMA1, ABCD3, KIF18A, PCLAF, SMOC1, DOCK9, ATP6V1E1, UBE2I, TYMS, NDUFB8, KCNIP2

Column: 41598_2020_77777_MOESM1_ESM.xlsx-Supplementary_Table_3-Unnamed_363
Caption: The 20**1**  Supplementary tables
Genes (28): GNAI3, BCL2L2, HDAC1, CCR1, DNAJC12, BMP2, CCNB2, ARHGDIG, DBT, KIF3C, TYMS, RER1, DST, POLQ, ABCD3, B4GALT2, NCOA7, GCNT2, NUMA1, SRXN1, CDC25C, CDCA2, ITPK1, PLAT, LCAT, L1CAM, SF3A3, BUB3

Column: 41598_2020_77777_MOESM1_ESM.xlsx-Supplementary_Table_3-Unnamed_364
Caption: The 20**1**  Supplementary tables
Genes (38): AKR1A1, ETHE1, TYRO3, SLC25A28, DST, DBT, PEF1, ATRX, ARHGDIG, TYMS, AAAS, POSTN, BMP2, NDUFB8, NEGR1, VASP, CCR1, HDAC1, ABCD3, BUB3, TUBGCP2, SMOC1, EPB41, SNAP91, PES1, TMEM97, ATP6V1E1, CYCS, MDK, PLAT, DLG4, ID4, SHC3, SF3A3, NCSTN, COL3A1, BCL10, IGFBP2

Column: 41598_2020_77777_MOESM1_ESM.xlsx-Supplementary_Table_3-Unnamed_365
Caption: The 20**1**  Supplementary tables
Genes (38): RICTOR, CDCA2, GCNT2, PCLAF, TYRO3, KCNIP2, FSTL1, SLC25A28, ELOA, HDAC1, NCOA7, CCR1, PES1, ATRX, TLX1, STAM, TP53, KIF3C, ITPK1, L1CAM, SF3A3, SRXN1, PLAT, BUB3, NOTCH2, FGF13, CHI3L1, ATP6V0A1, CYCS, VASP, RABEP1, SCP2, SMOC1, PSMB2, HDAC5, TMEM97, CDKAL1, DOCK9

Column: 41598_2020_77777_MOESM1_ESM.xlsx-Supplementary_Table_3-Unnamed_366
Caption: The 20**1**  Supplementary tables
Genes (48): H2AX, YWHAB, RIPK2, CDCA2, EPB41, EZH1, TGFB1, CHI3L1, KIF5C, CDKAL1, TMEM97, NDUFB8, ABI1, DTL, KCNIP2, DST, CCR1, WDR37, SRXN1, GNAI3, B4GALT2, SHC3, RICTOR, SERTAD3, PES1, POLQ, GABBR1, XRCC2, PLK1, STEAP3, LCAT, MAPK8IP2, TUBGCP2, ATRX, TUBB, BMP2, EVI5, WASF2, TLX1, CHEK1, CAPZB, FSTL1, CYBB, DOCK9, ATP6V1H, SLC25A28, PPP1R8, NFYC

Column: 41598_2020_77777_MOESM1_ESM.xlsx-Supplementary_Table_3-Unnamed_367
Caption: The 20**1**  Supplementary tables
Genes (58): NUMA1, PTPN6, SLC25A28, TUBB, ABI1, CYCS, RBL1, TYRO3, TSPO, PLAT, ID4, EPB41, CYBB, COL3A1, GNAI3, CDK4, ABCD3, CDCA2, MDH1, TLX1, CAPZB, HEY1, HS3ST1, TMEM97, CDKAL1, IGFBP2, HDAC1, TP53, CLP1, HKDC1, NEGR1, KIF3C, CCR1, VASP, EZH1, DTNB, RICTOR, WDR37, HK2, DST, KIF5C, RBP1, GUCY1A1, YWHAB, BUB3, FSTL1, RIPK2, PSMB2, DTL, ARHGDIG, LCAT, ELOA, HR, DAP, TYMS, SGMS1, RAD54L, GABBR1

Column: 41598_2020_77777_MOESM1_ESM.xlsx-Supplementary_Table_3-Unnamed_368
Caption: The 20**1**  Supplementary tables
Genes (43): TGFB1, CDCA2, PCNA, ATP6V1H, UROS, STAM, DST, ABI1, AURKA, RIPK2, HKDC1, VASP, ATP6V1E1, CYBB, ITPK1, NUMA1, BIRC5, TLE3, PPP1R8, DLG5, GNAI3, NOTCH2, GCNT2, SPRY4, IGFBP2, MRTO4, CHEK1, B4GALT2, PTPN6, PSMB2, RAD54L, HEY1, FSTL1, POLR1D, SERTAD3, ID4, EVI5, DTL, CCNB2, ABCD3, RBL1, DOCK9, TP53

Column: 41598_2020_77777_MOESM1_ESM.xlsx-Supplementary_Table_3-Unnamed_369
Caption: The 20**1**  Supplementary tables
Genes (38): NLGN2, PES1, DLG4, RABEP1, MOV10, SRXN1, SLC25A28, NCOA7, DBT, KCNIP2, ITPK1, EVI5, UBE2I, ABCD3, CYBB, ATP6V1E1, SPRY4, MDH1, DOCK9, AAAS, RER1, PLK1, VASP, PSENEN, ELOA, FGF13, ID4, PLAT, DLG5, TMEM97, GABBR1, CDKAL1, TGFB1, HS3ST1, TP53, PTTG1, HR, SGMS1

Column: 41598_2020_77777_MOESM1_ESM.xlsx-Supplementary_Table_3-Unnamed_370
Caption: The 20**1**  Supplementary tables
Genes (28): RRM2, SGMS1, FGF13, KCNIP2, DST, BCL2L2, RAD54L, NUMA1, PES1, CAPZB, SLC25A28, TP53, VASP, ID4, ATP6V1E1, SF3A3, SMOC1, BUB3, PPP1R8, GABBR1, L1CAM, CCR1, CDCA2, HK2, DTNB, IGFBP2, GNAI3, RICTOR

Column: 41598_2020_77777_MOESM1_ESM.xlsx-Supplementary_Table_3-Unnamed_371
Caption: The 20**1**  Supplementary tables
Genes (33): DST, EPB41, NUMA1, VASP, FSTL1, ATP6V0A1, FGF13, SPRY4, DLG4, B4GALT2, BUB3, NCOA7, HDAC1, TYMS, ABCD3, SERTAD3, RICTOR, CHEK1, GOT1, KCNIP2, CCR1, XRCC2, TMEM97, CAPZB, UROS, PPP1R8, RAD54L, DTL, DOCK9, HDAC5, HR, SGMS1, CDCA2

Column: 41598_2020_77777_MOESM1_ESM.xlsx-Supplementary_Table_3-Unnamed_372
Caption: The 20**1**  Supplementary tables
Genes (43): NEGR1, PCNA, IGFBP2, EVI5, WDR37, KCNIP2, L1CAM, RICTOR, DOCK9, EPB41, IDI1, GABBR1, ITPK1, CYBB, LCAT, PSENEN, GNAI3, CCNE1, BCL2L2, ARHGDIG, SHC3, DST, DLG5, TLE3, HDAC1, ABI1, DTNB, EZH1, TP53, NLGN2, HR, CXCR4, HKDC1, SLC25A28, MAPK8IP2, CAPZB, TMEM97, NCOA7, ID4, PES1, SMOC1, TGFB1, TYMS

Column: 41598_2020_77777_MOESM1_ESM.xlsx-Supplementary_Table_3-Unnamed_373
Caption: The 20**1**  Supplementary tables
Genes (28): AKR1A1, TLE3, NFYC, DST, TP53, GABBR1, ABCD3, KIF3C, SERTAD3, NUMA1, PLK1, PES1, DLG5, SMC4, ITPK1, CYCS, DOCK9, L1CAM, NCOA7, KCNIP2, CAPZB, MRTO4, CHEK1, PLAT, CDCA2, TYMS, TMEM97, IGFBP2

Column: 41598_2020_77777_MOESM1_ESM.xlsx-Supplementary_Table_3-Unnamed_374
Caption: The 20**1**  Supplementary tables
Genes (28): HDAC1, VASP, FGF13, BMP2, RER1, NCOA7, FSTL1, ARHGDIG, CCR1, GNAI3, SLC25A28, PLK1, TLE3, STAM, RABEP1, MRTO4, SERTAD3, STEAP3, GABBR1, ID4, RICTOR, ELOA, ATP6V1E1, NUMA1, ABCD3, DLG4, TP53, CDCA2

Column: 41598_2020_77777_MOESM1_ESM.xlsx-Supplementary_Table_3-Unnamed_375
Caption: The 20**1**  Supplementary tables
Genes (43): DOCK9, TYMS, CAPZB, VASP, PPP1R8, GOT1, BCL2L2, NDUFB8, GNAI3, HR, PLAT, ABCD3, SRXN1, SGMS1, ARHGDIG, AKT2, ATRX, EZH1, LCAT, TP53, AKR1A1, AAAS, CHEK1, DBT, CDC20, ABI1, F2RL1, DST, TMEM97, SMC4, TGFB1, B4GALT2, ATP6V1H, MAPK8IP2, CYCS, DTL, BMP2, GABBR1, AURKA, NCOA7, ATP6V1E1, SLC25A28, ITPK1

Column: 41598_2020_77777_MOESM1_ESM.xlsx-Supplementary_Table_3-Unnamed_376
Caption: The 20**1**  Supplementary tables
Genes (53): SNAP91, NEGR1, DOCK9, TYMS, TGFB1, CLP1, SHC3, MAPK9, DNAJC12, PPP1R8, NDUFB8, HKDC1, ABCB9, SGMS1, SF3A3, OAT, PSMB2, TUBGCP2, DAP, DLG4, ATP6V1H, XRCC2, TP53, TMEM97, POSTN, BCL10, STAM, EPB41, GABBR1, CCR1, GNAI3, GOT1, FGF13, PLAT, CAPZB, SDC1, AAAS, PES1, TLX1, WDR37, SMC4, MRTO4, MTF2, FSTL1, SLC25A28, SRXN1, ATP6V1E1, NLGN2, EVI5, DTL, L1CAM, YWHAB, DTNB

Column: 41598_2020_77777_MOESM1_ESM.xlsx-Supplementary_Table_3-Unnamed_377
Caption: The 20**1**  Supplementary tables
Genes (28): MRTO4, L1CAM, DLG5, ELOA, TLE3, AAAS, CYCS, MOV10, ARHGDIG, DOCK9, ABI1, PES1, NCOA7, NUMA1, TP53, DLG4, FSTL1, ABCD3, TLX1, HK2, KIF3C, BCL2L2, WDR37, DST, PLAT, POLQ, GABBR1, PCLAF

Column: 41598_2020_77777_MOESM1_ESM.xlsx-Supplementary_Table_3-Unnamed_378
Caption: The 20**1**  Supplementary tables
Genes (33): NLGN2, SGMS1, B4GALT2, CHEK1, HS3ST1, LCAT, MAPK8IP2, PCLAF, KIF3C, CLP1, GNAI3, SCP2, UROS, TSPO, XRCC2, PLAT, NEGR1, BUB3, PSMB2, GOT1, PEF1, SF3A3, FSTL1, AAAS, MOV10, TGFB1, H2AX, BCL2L2, MTF2, TMEM97, CDKAL1, TYMS, DOCK9

Column: 41598_2020_77777_MOESM1_ESM.xlsx-Supplementary_Table_3-Unnamed_379
Caption: The 20**1**  Supplementary tables
Genes (28): HDAC1, RICTOR, NOTCH2, ITPK1, HDAC5, SMOC1, NDUFB8, AURKA, CYCS, DLG4, GOT1, LCAT, CDKAL1, B4GALT2, NUMA1, KCNIP2, SERTAD3, ATRX, UROS, RIT1, CHEK1, HS3ST1, ABI1, XRCC2, DOP1A, DNAJC12, DBT, RAD54L

Column: 41598_2020_77777_MOESM1_ESM.xlsx-Supplementary_Table_3-Unnamed_380
Caption: The 20**1**  Supplementary tables
Genes (28): HDAC1, DTL, CDCA2, HR, SMOC1, UROS, CCNB2, DTNB, NLGN2, TMEM97, CAPZB, MTF2, AKT2, CLP1, PLAT, DBT, AURKA, PPP1R8, RABEP1, KIF3C, XRCC2, BCL2L2, FGF13, RER1, SPRY4, SLC25A28, DOCK9, ETHE1

Column: 41598_2020_77777_MOESM1_ESM.xlsx-Supplementary_Table_3-Unnamed_381
Caption: The 20**1**  Supplementary tables
Genes (48): RABEP1, FSTL1, FGF13, SLC25A28, TRIB1, MAPK9, LCAT, MTF2, ATP6V1H, NDUFB8, ABCD3, SF3A3, L1CAM, EZH1, HS3ST1, PES1, DNAJC12, ITPK1, TYRO3, UROS, CDK4, SRXN1, RIPK2, RRM2, KCNIP2, RAD54L, GNAI3, RBP1, TLE3, MOV10, IGFBP2, VASP, CAPZB, HKDC1, DOCK9, MAPK8IP2, ELOA, BMP2, ATRX, BUB3, MRTO4, PPP1R8, NEGR1, FOXM1, EPB41, POLQ, YWHAB, CCR1

Column: 41598_2020_77777_MOESM1_ESM.xlsx-Supplementary_Table_3-Unnamed_382
Caption: The 20**1**  Supplementary tables
Genes (43): ABI1, DST, DBT, PES1, CYCS, UROS, NOTCH2, NUMA1, SRXN1, BUB3, TMEM97, POLQ, CHEK1, SMOC1, PCLAF, BCL10, MAPK8IP2, CAPZB, HS3ST1, NDUFB8, EVI5, E2F7, NEK2, LCAT, RICTOR, MRTO4, EZH1, NEGR1, WASF2, KIF5C, PSENEN, PPP1R8, RIPK2, MAPK9, SERTAD3, PSMB2, F2RL1, DTNB, HYCC2, SLC25A28, ATP6V1H, GOT1, TYRO3

Column: 41598_2020_77777_MOESM1_ESM.xlsx-Supplementary_Table_3-Unnamed_383
Caption: The 20**1**  Supplementary tables
Genes (38): LCAT, EPB41, RBL1, AAAS, SGMS1, PPP1R8, VASP, IGFBP2, SF3A3, GNAI3, CDKAL1, NOTCH2, HK2, SHC3, CYCS, TP53, ELOA, PCLAF, TMEM97, B4GALT2, TYRO3, NUMA1, KCNIP2, FGF13, HDAC1, SPRY4, L1CAM, RIPK2, GOT1, DOCK9, TYMS, ABI1, F2RL1, CDCA2, CCR1, SLC25A28, MRTO4, SMOC1

Column: 41598_2020_77777_MOESM1_ESM.xlsx-Supplementary_Table_3-Unnamed_384
Caption: The 20**1**  Supplementary tables
Genes (33): SRXN1, AKR1A1, CDCA2, HR, ID4, DTL, SERTAD3, NDUFB8, NCOA7, DBT, SLC25A28, B4GALT2, CYCS, ATP6V1E1, AAAS, PPP1R8, MRTO4, BCL2L2, PCLAF, NLGN2, CAPZB, DLG4, IGFBP2, MAPK8IP2, DLG5, STAM, SDC1, HDAC1, IDI1, RICTOR, RAD54L, VASP, FGF13

Column: 41598_2020_77777_MOESM1_ESM.xlsx-Supplementary_Table_3-Unnamed_385
Caption: The 20**1**  Supplementary tables
Genes (33): ELOA, IGFBP2, POLQ, CYCS, ATP6V1E1, PCLAF, STAM, WASF2, TMEM97, BUB3, PES1, CDCA2, ARHGDIG, DST, NCOA7, VASP, HDAC1, NUMA1, NCSTN, AURKA, GNAI3, SMOC1, MAPK8IP2, ID4, ABCD3, PTPN6, DTL, SLC25A28, NEGR1, GOT1, KIF3C, SCP2, RICTOR

Column: 41598_2020_77777_MOESM1_ESM.xlsx-Supplementary_Table_3-Unnamed_386
Caption: The 20**1**  Supplementary tables
Genes (43): SMC4, POSTN, XRCC2, VASP, ITPK1, POLR1D, PCLAF, RAD54L, HS3ST1, MOV10, NFYC, NCSTN, CDKAL1, NDUFB8, B4GALT2, HR, TP53, RICTOR, DOP1A, MTF2, RIPK2, L1CAM, HEY1, HDAC5, NEGR1, ABCD3, DTL, AAAS, GNAI3, HDAC1, FSTL1, MRTO4, TSPO, F2RL1, CHEK1, CYBB, PTPN6, GABBR1, CYCS, IDI1, ATP6V1E1, PES1, POLQ

Column: 41598_2020_77777_MOESM1_ESM.xlsx-Supplementary_Table_3-Unnamed_387
Caption: The 20**1**  Supplementary tables
Genes (28): ABCD3, BCL2L2, IGFBP2, LCAT, HDAC1, HYCC2, SLC25A28, B4GALT2, AURKA, TYMS, PSMB2, NEGR1, VASP, L1CAM, CYCS, TMEM97, ITPK1, NUMA1, ATP6V1E1, CDCA2, RICTOR, RAD54L, ELOA, FGF13, DOCK9, CCR1, SERTAD3, CAPZB

Column: 41598_2020_77777_MOESM1_ESM.xlsx-Supplementary_Table_3-Unnamed_388
Caption: The 20**1**  Supplementary tables
Genes (48): MRTO4, PTPN6, GOT1, GUCY1A1, SPRY4, RIPK2, MTF2, HYCC2, TLE3, PCLAF, TYRO3, GABBR1, HDAC1, B4GALT2, ELOA, GCNT2, TYMS, NLGN2, AKR1A1, BUB3, UROS, TP53, HS3ST1, CDCA2, IGFBP2, DBT, ATP6V0A1, TUBB, PSMB2, TSPO, FSTL1, NUMA1, SERTAD3, HK2, TMEM97, KCNIP2, DST, RBL1, SLC25A28, NDUFB8, SERBP1, SMOC1, CYCS, HKDC1, BCL2L2, PLK1, SNAP91, ID4

Column: 41598_2020_77777_MOESM1_ESM.xlsx-Supplementary_Table_3-Unnamed_389
Caption: The 20**1**  Supplementary tables
Genes (38): PES1, MOV10, GOT1, GNAI3, CHI3L1, CYCS, TSPO, VASP, TYMS, IGFBP2, TGFB1, SPRY4, ABCD3, EPB41, TLX1, ELOA, ATP6V1H, TYRO3, CDCA2, RAD54L, RBL1, HK2, YWHAB, SGMS1, NLGN2, FOXM1, HS3ST1, FSTL1, AURKA, DLG4, SLC25A28, BCL2L2, TP53, DST, CLP1, KCNIP2, HR, PSMB2

Column: 41598_2020_77777_MOESM1_ESM.xlsx-Supplementary_Table_3-Unnamed_390
Caption: The 20**1**  Supplementary tables
Genes (43): CDKAL1, ATP6V1H, HS3ST1, ITPK1, GNAI3, NCOA7, NOTCH2, E2F7, TUBGCP2, DBT, NEGR1, PPP1R8, FOXM1, PCLAF, MRTO4, KCNIP2, CDCA2, ETHE1, PLAT, BCL10, PCNA, TSPO, B4GALT2, ABCB9, SRXN1, AAAS, XRCC2, ATRX, ATP6V1E1, PEF1, GOT1, RAD54L, DLG5, RICTOR, TGFB1, NUMA1, CHEK1, AKT2, HK2, ATP6V0A1, DLG4, SPRY4, ARHGDIG

Column: 41598_2020_77777_MOESM1_ESM.xlsx-Supplementary_Table_3-Unnamed_391
Caption: The 20**1**  Supplementary tables
Genes (48): PABPC4, KIF3C, TP53, SGMS1, BMP2, ASPM, HS3ST1, CDCA2, ABI1, NLGN2, TSPO, BUB3, AURKA, ITPK1, RIPK2, DOP1A, ETHE1, FGF13, TUBGCP2, HMMR, COL3A1, AKR1A1, DST, LCAT, PLAT, HKDC1, SHC3, OAT, CAPZB, DTNB, MAPK9, XRCC2, DNAJC12, DOCK9, RER1, SLC25A28, NOTCH2, VASP, SERTAD3, PES1, POLR1D, ABCD3, RBL1, MOV10, PEF1, HDAC1, STAM, ATP6V1H

Column: 41598_2020_77777_MOESM1_ESM.xlsx-Supplementary_Table_3-Unnamed_392
Caption: The 20**1**  Supplementary tables
Genes (28): DST, IGFBP2, PES1, PTPN6, GABBR1, CCNE1, MRTO4, GOT1, CAPZB, MTF2, UROS, NDUFB8, ELOA, TYRO3, BUB3, AURKA, COL3A1, TYMS, KCNIP2, GNAI3, HKDC1, PPP1R8, ABCD3, ATP6V0A1, ID4, SERTAD3, FGF13, CLP1

Column: 41598_2020_77777_MOESM1_ESM.xlsx-Supplementary_Table_3-Unnamed_393
Caption: The 20**1**  Supplementary tables
Genes (28): BUB3, SRXN1, SMOC1, ATP6V1H, DOCK9, TYMS, GABBR1, MAPK9, ABCD3, AURKA, LCAT, DLG5, TLE3, CDCA2, RER1, ID4, AAAS, SMC4, KCNIP2, CAPZB, L1CAM, NFYC, DST, PCLAF, MRTO4, SF3A3, NCOA7, POLQ

Column: 41598_2020_77777_MOESM1_ESM.xlsx-Supplementary_Table_3-Unnamed_394
Caption: The 20**1**  Supplementary tables
Genes (28): KCNIP2, MADD, MRTO4, HKDC1, DOP1A, TYRO3, BUB3, IDI1, B4GALT2, TGFB1, ITPK1, RER1, TMEM97, XRCC2, POSTN, TLE3, MTF2, ATP6V1E1, ELOA, POLQ, IGFBP2, NUMA1, GNAI3, GABBR1, LCAT, CCNB2, CDCA2, BCL2L2

Column: 41598_2020_77777_MOESM1_ESM.xlsx-Supplementary_Table_3-Unnamed_395
Caption: The 20**1**  Supplementary tables
Genes (28): AAAS, SRXN1, NUMA1, CDCA2, ABCD3, VASP, PPP1R8, EPB41, ELOA, DOCK9, MDK, DLG4, MRTO4, XRCC2, BCL10, CLP1, SGMS1, ITPK1, CCNB2, BCL2L2, B4GALT2, SLC25A28, NOTCH2, DST, FGF13, NLGN2, ATRX, ATP6V1H

Column: 41598_2020_77777_MOESM1_ESM.xlsx-Supplementary_Table_3-Unnamed_396
Caption: The 20**1**  Supplementary tables
Genes (43): E2F7, WDR37, CHEK1, NDUFB8, ITPK1, KIF5C, POLQ, PCLAF, EPB41, PLAT, H2AX, ABCD3, RBL1, DBT, BUB3, HEY1, LCAT, POSTN, STEAP3, ETHE1, ABI1, CCNB2, ARHGDIG, PLK1, VASP, RAD54L, L1CAM, TUBGCP2, SHC3, CAPZB, NLGN2, EVI5, DNAJC12, HR, RER1, ATRX, PPP1R8, KCNIP2, TLE3, TRIB1, FGF13, FSTL1, TP53

Column: 41598_2020_77777_MOESM1_ESM.xlsx-Supplementary_Table_3-Unnamed_397
Caption: The 20**1**  Supplementary tables
Genes (33): ATP6V1E1, STEAP3, ID4, VASP, LCAT, DTL, CDCA2, ABCD3, PPP1R8, RER1, EPB41, NUMA1, CYBB, L1CAM, SERTAD3, FGF13, DST, MRTO4, COL3A1, TUBGCP2, NCOA7, CCR1, STAM, GABBR1, RAD54L, DNAJC12, KIF1B, MDH1, TLX1, HR, RICTOR, B4GALT2, AAAS

Column: 41598_2020_77777_MOESM1_ESM.xlsx-Supplementary_Table_3-Unnamed_398
Caption: The 20**1**  Supplementary tables
Genes (58): SGMS1, XRCC2, BCL2L2, ELOA, TP53, SLC25A28, POSTN, PLK1, ABI1, CXCR4, PSENEN, MAPK8IP2, SMOC1, ASPM, DOCK9, CHEK1, NLGN2, ETHE1, EZH1, TGFB1, TYMS, RIT1, HR, KIF1B, SF3A3, SPRY4, HEY1, KIF3C, PEF1, RICTOR, PES1, PTPN6, TUBGCP2, PLAT, WASF2, SERTAD3, VASP, GNAI3, HKDC1, HS3ST1, RRM2, OAT, PSMB2, RIPK2, CLP1, WDR37, NDUFB8, L1CAM, RBL1, RAD54L, ITPK1, GOT1, E2F7, BCL10, CDC6, ABCB9, NCOA7, HK2

Column: 41598_2020_77777_MOESM1_ESM.xlsx-Supplementary_Table_3-Unnamed_399
Caption: The 20**1**  Supplementary tables
Genes (33): BCL2L2, NLGN2, IGFBP2, GCNT2, KCNIP2, ID4, VASP, TUBGCP2, DOCK9, CDKAL1, FGF13, ELOA, CYCS, BUB3, DBT, CLP1, DLG4, HS3ST1, ITPK1, SGMS1, NCOA7, ABI1, CDCA2, PPP1R8, HR, L1CAM, PSMB2, FSTL1, MDK, TYMS, CHI3L1, BCL10, B4GALT2

Column: 41598_2020_77777_MOESM1_ESM.xlsx-Supplementary_Table_3-Unnamed_400
Caption: The 20**1**  Supplementary tables
Genes (43): TMEM97, GCNT2, B4GALT2, E2F7, CCNB2, SGMS1, ATRX, POSTN, ELOA, SRXN1, DST, GABBR1, PTTG1, ATP6V1E1, UROS, IGFBP2, AURKA, L1CAM, SF3A3, HR, ABCD3, MRTO4, PPP1R8, ID4, STAM, VASP, TP53, CCR1, TYMS, NCOA7, BIRC5, YWHAB, PCLAF, ABI1, ITPK1, GNAI3, NUMA1, NDUFB8, LCAT, MAPK8IP2, NEGR1, AAAS, BUB3

Column: 41598_2020_77777_MOESM1_ESM.xlsx-Supplementary_Table_3-Unnamed_401
Caption: The 20**1**  Supplementary tables
Genes (43): TYMS, POLR1D, TPX2, NLGN2, HEY1, SGMS1, KIF3C, SMOC1, HKDC1, ELOA, FSTL1, CYBB, SCP2, DLG4, HS3ST1, SHC3, RBL1, TP53, BUB3, PLAT, WDR37, DOCK9, PTPN6, HDAC1, NFYC, NEGR1, NCOA7, PLK1, MAPK8IP2, RICTOR, UROS, ID4, RIT1, CDKAL1, EPB41, BCL2L2, GABBR1, CAPZB, B4GALT2, SLC25A28, IGFBP2, TMEM97, PSMB2

Column: 41598_2020_77777_MOESM1_ESM.xlsx-Supplementary_Table_3-Unnamed_402
Caption: The 20**1**  Supplementary tables
Genes (38): HK2, LCAT, SERTAD3, NDUFB8, DBT, RICTOR, DLG4, GNAI3, PCNA, STAM, DST, CHI3L1, RRM2, CDCA2, SF3A3, YWHAB, CAPZB, HDAC1, VASP, PEF1, NCSTN, STEAP3, NEGR1, KCNIP2, BUB3, CHEK1, NUMA1, FGF13, MAPK8IP2, PTPN6, IGFBP2, TYMS, TSPO, TUBGCP2, HS3ST1, NCOA7, MOV10, ATP6V1E1

Column: 41598_2020_77777_MOESM1_ESM.xlsx-Supplementary_Table_3-Unnamed_403
Caption: The 20**1**  Supplementary tables
Genes (48): SGMS1, NCOA7, DBT, SPRY4, PSMB2, PTTG1, BCL2L2, NDUFB8, CENPA, TYMS, SERTAD3, L1CAM, ELOA, TUBB, NEGR1, RICTOR, GNAI3, EVI5, RAD54L, GABBR1, SMC4, E2F7, PTPN6, CCR1, EPB41, VASP, CHI3L1, PPP1R8, TPX2, WASF2, ATP6V1H, IDI1, STAM, TYRO3, B4GALT2, TMEM97, TP53, ATP6V0A1, DTL, PLAT, DLG5, RER1, SLC25A28, ABCD3, AAAS, KIF1B, GCNT2, SRXN1

Column: 41598_2020_77777_MOESM1_ESM.xlsx-Supplementary_Table_3-Unnamed_404
Caption: The 20**1**  Supplementary tables
Genes (38): PCLAF, AKR1A1, FSTL1, SPRY4, ATP6V1E1, RAD54L, CCR1, MTF2, SERTAD3, PCNA, ITPK1, CYCS, PEF1, XRCC2, TSPO, AKT2, CENPA, MAPK8IP2, GNAI3, ATP6V1H, GCNT2, ABCD3, SGMS1, TGFB1, NLGN2, DOP1A, STAM, PLAT, DOCK9, SHC3, F2RL1, ATRX, EVI5, NCSTN, AAAS, MDK, TYRO3, DBT

Column: 41598_2020_77777_MOESM1_ESM.xlsx-Supplementary_Table_3-Unnamed_405
Caption: The 20**1**  Supplementary tables
Genes (38): PLK1, HKDC1, BIRC5, AURKA, TGFB1, MRTO4, CDC25C, AAAS, CHEK1, NCSTN, NOTCH2, SGMS1, DTNB, SCP2, GABBR1, SRXN1, ABCD3, WDR37, ID4, E2F7, CCR1, TUBGCP2, DBT, IGFBP2, RICTOR, NDUFB8, B4GALT2, FGF13, SLC25A28, H2AX, CDCA2, MAPK9, SPRY4, PCLAF, ATRX, SERTAD3, DLG5, NEGR1

Column: 41598_2020_77777_MOESM1_ESM.xlsx-Supplementary_Table_3-Unnamed_406
Caption: The 20**1**  Supplementary tables
Genes (33): MRTO4, DAP, RICTOR, MDK, VASP, WASF2, SMOC1, RAD54L, ATRX, CCR1, GNAI3, MOV10, TP53, B4GALT2, STAM, CYCS, TYMS, XRCC2, TMEM97, GABBR1, IDI1, BUB3, IGFBP2, CDCA2, NUMA1, ABI1, FGF13, ATP6V1E1, EPB41, KCNIP2, GOT1, WDR37, YWHAB

Column: 41598_2020_77777_MOESM1_ESM.xlsx-Supplementary_Table_3-Unnamed_407
Caption: The 20**1**  Supplementary tables
Genes (28): HKDC1, DLG4, PLAT, RER1, ITPK1, XRCC2, BCL2L2, DOCK9, ABCB9, BUB3, SRXN1, CDC20, DTL, TSPO, L1CAM, CDCA2, SLC25A28, TYMS, EPB41, NCOA7, SGMS1, ABCD3, AAAS, NUMA1, VASP, ARHGDIG, GOT1, DLG5

Column: 41598_2020_77777_MOESM1_ESM.xlsx-Supplementary_Table_3-Unnamed_408
Caption: The 20**1**  Supplementary tables
Genes (38): PTPN6, ITPK1, DBT, FSTL1, RIPK2, TYRO3, LCAT, HDAC1, GABBR1, GOT1, TLE3, BCL2L2, POLR1D, SDC1, EZH1, RAD54L, ID4, CDCA2, PPP1R8, TP53, MRTO4, RRM2, BCL10, UBE2I, PCLAF, SGMS1, F2RL1, MOV10, RBP1, HDAC5, CYBB, HYCC2, B4GALT2, NCOA7, PES1, NUMA1, SPRY4, HK2

Column: 41598_2020_77777_MOESM1_ESM.xlsx-Supplementary_Table_3-Unnamed_409
Caption: The 20**1**  Supplementary tables
Genes (38): SF3A3, TGFB1, UBE2I, TYRO3, FGF13, TLX1, CAPZB, MAPK8IP2, PCNA, L1CAM, NUMA1, SLC25A28, HDAC1, IGFBP2, MRTO4, ATP6V1E1, HR, SERTAD3, RICTOR, NLGN2, DLG5, GNAI3, EPB41, PES1, PEF1, SRXN1, CDCA2, NDUFB8, PTPN6, FSTL1, PCLAF, AKR1A1, DBT, MTF2, ITPK1, ID4, HK2, TP53

Column: 41598_2020_77777_MOESM1_ESM.xlsx-Supplementary_Table_3-Unnamed_410
Caption: The 20**1**  Supplementary tables
Genes (28): FSTL1, TLE3, PES1, B4GALT2, NCOA7, STAM, GNAI3, L1CAM, BMP2, MRTO4, IGFBP2, TSPO, CCR1, RAD54L, VASP, ID4, DLG4, DBT, ABI1, DST, ATP6V1H, CCNB2, SRXN1, RER1, EPB41, YWHAB, NLGN2, SMOC1

Column: 41598_2020_77777_MOESM1_ESM.xlsx-Supplementary_Table_3-Unnamed_411
Caption: The 20**1**  Supplementary tables
Genes (38): HDAC5, AKT2, E2F7, EPB41, MRTO4, WDR37, SMOC1, RRM2, UROS, TP53, FGF13, FSTL1, DOCK9, UBE2I, YWHAB, NCOA7, PES1, GOT1, CAPZB, SCP2, DLG4, ARHGDIG, KIF5C, TGFB1, NUMA1, CYCS, L1CAM, ABI1, SERTAD3, IGFBP2, KCNIP2, TMEM97, STAM, NDUFB8, SHC3, DTL, PLAT, SLC25A28

Column: 41598_2020_77777_MOESM1_ESM.xlsx-Supplementary_Table_3-Unnamed_412
Caption: The 20**1**  Supplementary tables
Genes (33): DOCK9, STAM, DTL, NLGN2, DOP1A, CCR1, VASP, OAT, DLG5, B4GALT2, MDH1, TSPO, AAAS, HDAC1, MAPK8IP2, WDR37, L1CAM, IDI1, BIRC5, DBT, E2F7, TP53, IGFBP2, ABI1, CDCA2, SPRY4, FGF13, TMEM97, SF3A3, TUBGCP2, GNAI3, SERTAD3, NEGR1

Column: 41598_2020_77777_MOESM1_ESM.xlsx-Supplementary_Table_3-Unnamed_413
Caption: The 20**1**  Supplementary tables
Genes (28): KCNIP2, FSTL1, DOCK9, TUBGCP2, BUB3, SDC1, FGF13, ELOA, STAM, GNAI3, PSMB2, KIF18A, SF3A3, CDKAL1, TMEM97, SPRY4, VASP, BCL2L2, ASPM, AAAS, NLGN2, L1CAM, CYBB, HDAC5, E2F7, ATP6V1E1, GOT1, ABI1

Column: 41598_2020_77777_MOESM1_ESM.xlsx-Supplementary_Table_3-Unnamed_414
Caption: The 20**1**  Supplementary tables
Genes (38): HDAC5, ATP6V1E1, BCL2L2, PES1, POLR1D, TP53, BUB3, CAPZB, ATP6V1H, E2F7, TLE3, GUCY1A1, STAM, SERBP1, CLP1, UBE2I, DTNB, PPP1R8, KIF3C, RAD54L, RICTOR, HYCC2, SF3A3, SGMS1, NLGN2, B4GALT2, SCP2, ITPK1, MRTO4, RRM2, STEAP3, EVI5, BCL10, PLAT, CCNB2, DLG4, SMOC1, NOTCH2

Column: 41598_2020_77777_MOESM1_ESM.xlsx-Supplementary_Table_3-Unnamed_415
Caption: The 20**1**  Supplementary tables
Genes (53): XRCC2, FGF13, MRTO4, HK2, DTL, KCNIP2, ATP6V1E1, HR, RABEP1, AKT2, PCLAF, NUMA1, SRXN1, DBT, YWHAB, GABBR1, ATRX, TSPO, ABI1, AURKA, CHEK1, SCP2, HDAC5, TP53, MOV10, VASP, EPB41, AURKB, IGFBP2, ARHGDIG, PLAT, DOCK9, ABCB9, ELOA, GNAI3, UBE2I, SERTAD3, SGMS1, SF3A3, NDUFB8, CAPZB, EVI5, DLG5, MDH1, B4GALT2, SNAP91, AAAS, SMOC1, DLG4, CENPA, RICTOR, RER1, BCL2L2

Column: 41598_2020_77777_MOESM1_ESM.xlsx-Supplementary_Table_3-Unnamed_416
Caption: The 20**1**  Supplementary tables
Genes (38): MTF2, B4GALT2, MRTO4, SERTAD3, STAM, DLG5, FGF13, EPB41, HMMR, GOT1, RAD54L, ABCD3, CDKAL1, ATRX, AAAS, LCAT, CDCA2, BCL10, SLC25A28, ID4, GABBR1, SRXN1, SGMS1, CCNB2, BCL2L2, POLR1D, CLP1, NEGR1, PCNA, ATP6V1E1, RICTOR, DTNB, BMP2, MAPK9, ELOA, HR, COL3A1, EVI5

Column: 41598_2020_77777_MOESM1_ESM.xlsx-Supplementary_Table_3-Unnamed_417
Caption: The 20**1**  Supplementary tables
Genes (33): TP53, POLQ, CCR1, ATP6V1E1, TMEM97, BUB3, LCAT, MAPK9, KCNIP2, NEGR1, ATRX, BCL2L2, NDUFB8, GNAI3, NLGN2, ITPK1, SERTAD3, VASP, SLC25A28, RER1, B4GALT2, PPP1R8, FGF13, AAAS, RICTOR, IGFBP2, SCP2, L1CAM, PES1, SRXN1, SGMS1, CENPA, CHEK1

Column: 41598_2020_77777_MOESM1_ESM.xlsx-Supplementary_Table_3-Unnamed_418
Caption: The 20**1**  Supplementary tables
Genes (33): PES1, ATP6V1E1, IGFBP2, DBT, NDUFB8, ABI1, RER1, SF3A3, SRXN1, ARHGDIG, ITPK1, DTL, BCL10, TYRO3, CLP1, VASP, CDCA2, ABCD3, RAD54L, TUBGCP2, WDR37, PCNA, CHEK1, GABBR1, RBL1, DST, HK2, PPP1R8, SERTAD3, B4GALT2, NOTCH2, TOP2A, AAAS

Column: 41598_2020_77777_MOESM1_ESM.xlsx-Supplementary_Table_3-Unnamed_419
Caption: The 20**1**  Supplementary tables
Genes (43): BCL2L2, IGFBP2, STAM, GCNT2, PCLAF, ID4, NEGR1, TYMS, PES1, NCOA7, TP53, TMEM97, DNAJC12, L1CAM, SRXN1, LCAT, ABCD3, KCNIP2, SMOC1, DOP1A, MRTO4, EPB41, NDUFB8, CYCS, PLK1, PPP1R8, SGMS1, CAPZB, ARHGDIG, B4GALT2, PCNA, HKDC1, PEF1, EVI5, SLC25A28, GNAI3, NEK2, DTL, CHI3L1, CCR1, HS3ST1, PLAT, DTNB

Column: 41598_2020_77777_MOESM1_ESM.xlsx-Supplementary_Table_3-Unnamed_420
Caption: The 20**1**  Supplementary tables
Genes (43): ASPM, PSMB2, BCL2L2, DTL, DOCK9, AAAS, BUB3, PLAT, CLP1, DLG4, VASP, CDCA2, WDR37, SHC3, SGMS1, GOT1, FSTL1, TUBGCP2, NOTCH2, GNAI3, ID4, HKDC1, ABCB9, DST, HK2, NUMA1, MRTO4, PES1, HDAC5, SCP2, AKR1A1, WASF2, TGFB1, CAPZB, NEGR1, L1CAM, MAPK9, TP53, SRXN1, MOV10, CDKAL1, NLGN2, XRCC2

Column: 41598_2020_77777_MOESM1_ESM.xlsx-Supplementary_Table_3-Unnamed_421
Caption: The 20**1**  Supplementary tables
Genes (43): HDAC1, VASP, YWHAB, PES1, CYBB, NEK2, H2AX, CDCA2, KCNIP2, FGF13, DTNB, HR, SLC25A28, ITPK1, DBT, SGMS1, DTL, TMEM97, NCSTN, TP53, SDC1, CCNB2, IGFBP2, E2F7, NCOA7, NLGN2, TLX1, AAAS, NOTCH2, CAPZB, SRXN1, L1CAM, TSPO, SERTAD3, RER1, ATP6V1E1, PPP1R8, GOT1, GNAI3, POLR1D, RAD54L, HYCC2, PSENEN

Column: 41598_2020_77777_MOESM1_ESM.xlsx-Supplementary_Table_3-Unnamed_422
Caption: The 20**1**  Supplementary tables
Genes (33): TUBGCP2, AAAS, SGMS1, BCL2L2, NLGN2, DTNB, RICTOR, TMEM97, CDCA2, RAD54L, EPB41, YWHAB, LCAT, WASF2, CCR1, NEGR1, GABBR1, NDUFB8, ATP6V1E1, GNAI3, L1CAM, BUB3, ABI1, B4GALT2, TP53, DLG4, MAPK9, H2AX, ATRX, PSMB2, STEAP3, E2F7, MOV10

Column: 41598_2020_77777_MOESM1_ESM.xlsx-Supplementary_Table_3-Unnamed_423
Caption: The 20**1**  Supplementary tables
Genes (38): EVI5, DST, CDCA2, LCAT, NOTCH2, MTF2, DOCK9, TUBGCP2, FOXM1, PPP1R8, ARHGDIG, AURKA, RAD54L, MDK, KCNIP2, TP53, GOT1, TYMS, NCOA7, YWHAB, EPB41, DBT, BCL2L2, ABI1, GNAI3, BUB3, MOV10, HDAC1, RBL1, PCLAF, NEK2, IGFBP2, NUMA1, VASP, FGF13, SERTAD3, CCNB2, B4GALT2

Column: 41598_2020_77777_MOESM1_ESM.xlsx-Supplementary_Table_3-Unnamed_424
Caption: The 20**1**  Supplementary tables
Genes (53): ABCD3, ELOA, AKR1A1, MDK, SLC25A28, GABBR1, PTTG1, PLK1, DOCK9, DST, CHI3L1, CHEK1, PTPN6, HKDC1, DTL, SF3A3, CYBB, RABEP1, NDUFB8, BUB3, MTF2, NEGR1, DBT, H2AX, PLAT, BCL2L2, TAF12, ATP6V1E1, SHC3, TLX1, MADD, SGMS1, TMEM97, IGFBP2, HR, VASP, ATRX, CENPA, UBE2I, ATP6V0A1, DLG5, NCOA7, ARHGDIG, TGFB1, MAPK8IP2, EPB41, PEF1, PES1, GOT1, SCP2, PCLAF, TRIB1, RIT1

Column: 41598_2020_77777_MOESM1_ESM.xlsx-Supplementary_Table_3-Unnamed_425
Caption: The 20**1**  Supplementary tables
Genes (48): ITPK1, ABCD3, NEGR1, TMEM97, SHC3, ELOA, ID4, TLX1, ATRX, UBE2I, PLAT, RAD54L, HDAC5, VASP, TRIB1, DST, STAM, FSTL1, GOT1, SPRY4, NLGN2, CYCS, SMOC1, GNAI3, KIF3C, KCNIP2, RBL1, UROS, ETHE1, HKDC1, SF3A3, CHEK1, PTPN6, RICTOR, EVI5, NDUFB8, YWHAB, ARHGDIG, DBT, ATP6V1E1, NCOA7, CHI3L1, GCNT2, IDI1, PCLAF, CCNB2, EZH1, NFYC

Column: 41598_2020_77777_MOESM1_ESM.xlsx-Supplementary_Table_3-Unnamed_426
Caption: The 20**1**  Supplementary tables
Genes (33): MOV10, HR, PLAT, DTL, PPP1R8, PLK1, HK2, HDAC1, H2AX, GABBR1, NCOA7, MRTO4, VASP, PES1, ITPK1, RICTOR, DLG5, B4GALT2, CLP1, IDI1, CHI3L1, NFYC, CDCA2, NLGN2, BCL2L2, LCAT, DOCK9, SF3A3, CYCS, BUB3, L1CAM, NEGR1, POLQ

Column: 41598_2020_77777_MOESM1_ESM.xlsx-Supplementary_Table_3-Unnamed_427
Caption: The 20**1**  Supplementary tables
Genes (53): PCNA, DTL, SNAP91, HS3ST1, POLR1D, PTTG1, XRCC2, BUB3, MDK, LCAT, WDR37, NDUFB8, RABEP1, TGFB1, HDAC1, HEY1, NUMA1, SF3A3, IDI1, B4GALT2, KCNIP2, RAD54L, KIF3C, PABPC4, UROS, GABBR1, CYBB, BIRC5, YWHAB, NCOA7, IGFBP2, MTF2, DLG4, PEF1, AURKA, CYCS, PLAT, BCL2L2, ELOA, F2RL1, PES1, TYMS, NOTCH2, CLP1, ITPK1, ATP6V1E1, KIF5C, EVI5, NEGR1, TP53, TMEM97, HMMR, GNAI3

Column: 41598_2020_77777_MOESM1_ESM.xlsx-Supplementary_Table_3-Unnamed_428
Caption: The 20**1**  Supplementary tables
Genes (28): DOP1A, PES1, CCR1, PPP1R8, GABBR1, DBT, B4GALT2, ELOA, VASP, NCOA7, ITPK1, FSTL1, BCL2L2, CYCS, TYMS, MRTO4, NEGR1, HKDC1, HS3ST1, AAAS, PCNA, TUBGCP2, ID4, IDI1, TMEM97, GOT1, WASF2, TP53

Column: 41598_2020_77777_MOESM1_ESM.xlsx-Supplementary_Table_3-Unnamed_429
Caption: The 20**1**  Supplementary tables
Genes (48): MAPK9, TYMS, GOT1, SMC4, DOCK9, HDAC1, COL3A1, UBE2I, TLX1, PSMB2, TUBGCP2, B4GALT2, DST, TYRO3, ATP6V0A1, GCNT2, KCNIP2, CCNB2, SPRY4, HK2, NLGN2, SHC3, AKT2, NOTCH2, POLQ, CYBB, MOV10, ATP6V1H, GABBR1, E2F7, DLG5, GNAI3, KIF3C, KIF5C, PLAT, HOPX, ATRX, DOP1A, ATP6V1E1, MDK, SF3A3, HR, AAAS, CYCS, CDKAL1, RRM2, PES1, HDAC5

Column: 41598_2020_77777_MOESM1_ESM.xlsx-Supplementary_Table_3-Unnamed_430
Caption: The 20**1**  Supplementary tables
Genes (38): LCAT, ATP6V1H, F2RL1, SDC1, ID4, KCNIP2, PES1, ELOA, RIPK2, XRCC2, CAPZB, NUMA1, TP53, NCSTN, CDKAL1, DOP1A, RAD54L, IGFBP2, B4GALT2, HDAC1, POLR1D, MOV10, BCL2L2, NCOA7, HS3ST1, PEF1, CYBB, UROS, VASP, FSTL1, RICTOR, NOTCH2, DLG4, GNAI3, GOT1, SGMS1, CYCS, TMEM97
